Paper: PMC9363834
Source: Rummagene, which extracts columns of genes from supplementary tables. Genes are given as human symbols even where the study used another organism, and not in the table's order.

Column: Data_Sheet_1.docx-9-Node2
Caption: was recorded daily. The broiler pellet feed formulation and nutrient compositions are provided in **Supplementary Table 1**  Click here for additional data file
Genes (7): THRSP, INSIG2, AASDH, PLIN1, PCK1, ACAT2, LPIN1
